Paper: PMC12053408
Source: Rummagene, which extracts columns of genes from supplementary tables. Genes are given as human symbols even where the study used another organism, and not in the table's order.

Column: Supplemental_Tables.docx-0-Gene_ID
Genes (133): B4GALT5, XXYLT1, GALNT15, GALNT11, ADAMTS13, GALNT6, FKRP, ADAMTS15, MUCL1, POMT1, PLOD2, ADAMTS8, GALNT7, ST3GAL4, PLOD3, TRAK1, ST3GAL2, B3GNT5, MGAT5B, POMK, QTGAL, DAG1, THBS1, POFUT1, FKTN, GALNT3, GALNT13, POMGNT1, MUC17, GCNT7, B3GNT7, DPM2, ADAMTSL5, B3GNT4, IL15, ADAMTS14, POMGNT2, GXYLT1, TET1, ADAMTSL3, MUC6, TET3, MUC15, TMTC4, VEGFB, FUT5, ADAMTS1, MUC12, C1GALT1C1, ADAMTS16, ST6GALNAC4, GALNT14, B3GNT9, GALNT18, SLC35H1, MUC7, TMTC1, POMT2, TMTC3, ST3GAL1, ADAMTS12, ADAMTS10, B3GNT6, MUC5AC, GCNT3, TMTC2, SLC35C1, ADAMTS5, B4GALT6, THSD7A, ADAMTSL1, THSD7B, MUC4, B3GALNT2, MUC1, GALNT12, MUC5B, ADAMTS20, GALNT9, GALNTL5, GCNT4, MUC13, TET2, SPON1, ADAMTS17, B3GNT2, MUC16, A4GNT, ADAMTSL4, GALNT2, FUT6, EOGT, SEMA5A, GALNT1, GCNT1, ST6GALNAC3, ADAMTSL2, POFUT2, CFP, B3GNT8, GALNT5, THSD4, ADAMTS9, SBSPON, MUC20, ST6GALNAC2, PGM3, PLOD1, ST3GAL3, GALNT16, SEMA5B, ADAMTS7, ADAMTS4, B3GNT3, ST6GAL1, ADAMTS19, ADAMTS6, FUT9, DPM1, POGLUT1, GALNTL6, FUT3, GALNT10, CHST4, GXYLT2, THBS2, ADAMTS3, ADAMTS2, OGT, DPM3, ADAMTS18, GALNT8, C1GALT1

Column: Supplemental_Tables.docx-1-Gene_ID
Genes (48): ADAMTSL5, POMK, GALNT3, TET1, FKTN, GCNT1, MUC13, GALNT10, ADAMTSL3, FUT6, POMGNT1, VEGFB, C1GALT1, B3GNT9, GALNT8, GALNT16, ADAMTS8, DPM2, SLC35C1, ADAMTS6, MUC15, FUT3, ADAMTS3, TET2, TMTC1, ST6GALNAC4, GALNT11, ST3GAL4, GALNT15, ADAMTS9, ADAMTS10, THSD7B, ADAMTS12, SBSPON, SPON1, ADAMTS1, ADAMTS13, B3GNT3, ST3GAL1, ST6GALNAC3, ADAMTS16, THBS1, THBS2, ADAMTS5, PLOD2, THSD7A, GXYLT2, ADAMTSL1

Column: Supplemental_Tables.docx-2-Gene_ID
Genes (230): PLXDC2, SORBS1, FLNC, COL14A1, EMILIN1, C3, FBLN5, VCAN, FGF7, KCNMA1, ACTG2, CXCL12, IRAG1, GYPC, SFRP2, SOD3, CAVIN1, CEACAM5, MAP1B, DCN, LCN2, MGP, LTBP2, TNC, TACR2, CNN1, RGMA, INMT, ANGPTL1, NIBAN1, CFL2, MUC5AC, C11orf96, CAVIN2, ADH1B, COL1A1, EFEMP1, SFRP4, ISLR, ASPN, RAB31, CSRP1, CLMP, OLFML2B, FBLN2, MMP2, CPED1, FABP4, CDH17, MUC13, TCEAL2, PIGR, ITGBL1, MXRA7, MYH11, KCNMB1, S100A14, ADGRA2, SYNM, GCNT3, SMOC2, LUM, CASQ2, LRRC32, CRISPLD2, ANGPTL2, FERMT2, TPM2, COL8A1, A2M, CHRDL1, CTHRC1, RSPO3, PTGDS, PLIN4, GREM1, DES, GUCY1B1, TAGLN, CCDC80, CAV1, MYLK, FUT3, THBS1, SPARCL1, TNS1, LHFPL6, IGFBP7, CALD1, MEDAG, PRRX1, PLN, THBS2, CTSK, SVIL, PGM5, FBN1, COL6A2, DPYSL3, RERG, COL6A3, C7, GUCY1A1, C8orf88, THBS4, CCL21, TGFB1I1, PDZK1IP1, GAS1, KRT19, FXYD6, HSPB7, SYNC, BARX1, PRELP, REG4, GEM, IGFBP6, LDOC1, MFAP5, CILP, PALLD, HSPB8, FLNA, EFEMP2, PDGFRB, TMEM119, OLFML3, IGFBP4, ANTXR1, C1S, FRZB, NR2F1, FIBIN, COL15A1, PPP1R1B, CEACAM6, GPA33, THY1, ROR2, SULF1, AGR2, TIMP2, OMD, PRSS3, CYBRD1, FHL1, DDR2, CDH11, ACKR1, MYL9, LIMS2, PPP1R12B, FNDC1, ISM1, CRYAB, PODN, LTBP1, VIP, MRGPRF, SERPING1, FBLN1, SERPINF1, MN1, AOC3, PDLIM3, PPP1R14A, COL10A1, RBPMS2, CYP1B1, FSTL1, SPOCK1, TIMP3, MUCL3, CCN1, IGFBP5, PDZRN3, JPH2, PCOLCE, FN1, KRT20, HAND2, APOD, BGN, HEYL, ECRG4, MXRA8, SYNPO2, OGN, ABI3BP, SRPX, AEBP1, NDN, COL5A1, SFRP1, HSPB6, DUOX2, PI3, LMOD1, CLIP3, PTGIS, F13A1, CPE, CLDN3, TUBA1A, MSRB3, MFAP4, NEXN, C1R, SPARC, ZCCHC24, DPT, AKAP12, TMEM47, CCL19, PRUNE2, CCL20, CCDC69, DACT3, SPON1, AGR3, CHRDL2, CPXM2, COL1A2, BOC, SLIT2, TMEM45B, COL3A1, RCAN2, ACTA2
